Source: Rummagene, which extracts columns of genes from supplementary tables. Genes are given as human symbols even where the study used another organism, and not in the table's order.

Genes (116): A2M, ACTB, ACTG1, ALPL, ANGPT2, ARF5, ARHGDIB, ARPC2, ARPC3, BACE2, CAVIN3, CCL23, CCN1, CD74, CD99, CDC42EP3, CLDN15, COL4A1, COL4A2, COTL1, CRIP2, CSTB, CTSB, ELOVL1, ENG, FABP5, FKBP1A, FXYD5, GABARAP, GAPDH, GNB2, GNG5, GPR4, GRN, GSTP1, HLA-DQA2, HSPG2, IER3, IFITM1, IFITM2, IFITM3, IGFBP3, IGFBP7, JAK1, KRT16, KRT6A, KRTDAP, LGALS7B, MGP, MIF, MLEC, MSN, MT-CO2, MT-ND4L, MYADM, MYH9, MYL12A, MYL12B, MYL9, NGRN, NNMT, PCBP1, PCBP2, PDLIM1, PDLIM5, PFN1, PI3, PLP2, PLPP1, PLVAP, POMP, PPDPF, PPIA, PPIB, PRCP, PRSS23, RABAC1, RAI14, RAMP3, RBPMS, RHOA, RHOB, RNASE1, RPLP0, RPS4Y1, S100A11, S100A7, S100A8, S100A9, SBSN, SEC61B, SELE, SELENOH, SELENOW, SERF2, SERPINB4, SERPINE1, SH3BGRL3, SLCO2A1, SPARC, SPRR2A, SYNGR2, TAGLN, TAGLN2, THBS1, TPM3, TPM4, TSPO, UBE2J1, VAMP5, VAT1, VWF, WDR1, YWHAB, YWHAH, ZYX
Column: NIHMS1546021-supplement-SourceData_Fig1.xlsx-Fig_1d_b-Unnamed_6
Caption: of the genes that were upregulated in non-lymphocytes, including parenchymal cells, were directly targetable (**Source Data Fig. 1d**)

Genes (109): ADAMTS1, ADIRF, AHI1, AKR1C3, AMD1, APOE, AREG, ARL2, ARL6IP1, ATP5PO, BTG1, C11orf96, CCL14, CD55, CD83, CDKN1A, CFD, CKS2, CLDN5, CLU, CREM, CRIP1, CSNK2B, CYCS, CYP1B1, DCD, DDX5, DNAJA1, DONSON, DUSP5, EIF4A1, EIF4A2, EIF4A3, EIF5, EMP1, FABP4, FGL2, G0S2, GADD45A, GADD45B, GIMAP1, GJA1, GLA, HES1, HEXIM1, HLA-DQB1, HNRNPH1, HSD17B11, HSP90AA1, HSPE1, ID2, IFRD1, IL6, IRF1, KLF4, MAFF, MT-ND2, MT-ND3, MYC, MYLIP, NBEAL1, NBL1, NDUFB8, NR4A2, PHLDA1, PLAT, PLK2, PSMA1, PSMA2, RHOC, RPL13A, RPL17, RPL21, RPL23, RPL26, RPL27A, RPL31, RPL34, RPL35, RPL36, RPL36A, RPL37A, RPL38, RPL39, RPL41, RPL7, RPS10, RPS11, RPS17, RPS20, RPS27, RPS28, RPS29, SAT1, SCGB2A2, SLC3A2, SOCS3, SOX4, SPRY1, STC1, THBD, TM4SF1, TOMM7, TSC22D1, TUBA1B, TUBB4B, UBB, YBX3, ZNF90
Column: NIHMS1546021-supplement-SourceData_Fig1.xlsx-Fig_1d_b-Unnamed_7
Caption: of the genes that were upregulated in non-lymphocytes, including parenchymal cells, were directly targetable (**Source Data Fig. 1d**)

Genes (362): ABRACL, ACTB, ACTG1, ACTR3, ADA, ADH5, ADSL, ALOX5AP, ANAPC11, ANAPC15, ANP32B, ANXA5, ANXA6, AP2S1, ARF5, ARHGDIA, ARHGDIB, ARLN, ARPC1B, ARPC3, ARPC5, ARRB2, ASF1B, ASPM, ATP5F1A, ATP5F1C, ATP5F1D, ATP5MC1, ATP5MC2, ATP5MC3, ATP5MF, ATP5PB, ATP5PD, ATP5PF, AURKAIP1, BANF1, BATF, BBLN, BIRC5, BRK1, C12orf75, C1QBP, CALM3, CAP1, CAPZB, CCDC124, CCDC167, CCNA2, CCNB2, CCR10, CD3D, CD3E, CD3G, CD52, CD7, CD74, CD82, CD8A, CD99, CDC20, CDC42, CDCA7, CDK1, CDKN3, CENPF, CENPM, CFL1, CHCHD2, CHMP2A, CIAO2A, CLIC1, CNN2, CORO1A, COTL1, COX5A, COX5B, COX6A1, COX6B1, COX8A, COXFA4, CTLA4, CTSD, CXCL13, DAZAP2, DBI, DBNL, DCTN3, DDOST, DECR1, DEK, DGUOK, DNAJC15, DNPH1, DSP, DUT, EID1, EIF3F, EIF3K, ELOB, EMC4, EMP3, ERH, EVL, EWSR1, FABP5, FIBP, FKBP1A, FKBP5, FKBP8, FYB1, GABARAP, GAPDH, GBP1, GBP2, GIMAP4, GIMAP7, GINS2, GJB2, GLIPR2, GMFG, GNA15, GNB2, GNG5, GPI, GPRIN3, GPSM3, GSTK1, GSTP1, GTF2A2, GTF2H5, GTF3C6, GYPC, GZMA, H1-2, H1-3, H1-4, H1-5, HCLS1, HINT2, HLA-DPA1, HLA-DPB1, HLA-DQA1, HLA-DQA2, HLA-DRA, HLA-DRB1, HLA-DRB5, HMGA1, HMGB1, HMGB2, HMGN1, HMGN2, HNRNPA2B1, HSPA1B, IDH2, IFI27, IFITM1, IL26, IL2RG, IL32, ITGAE, ITGB2, ITM2A, JAK3, KRT16, KRT17, KRT5, KRT6A, KRTDAP, KXD1, LAMTOR1, LAT, LCK, LCP1, LCP2, LDHB, LGALS7B, LIMD2, LIME1, LMAN2, LMNB1, LSM2, LSM3, LSM4, LSM5, LSM6, LSM7, LSP1, LY6D, LY6E, MACROH2A1, MAD2L1, MAD2L2, MCM3, MCM5, MCUB, MDH1, MDH2, MKI67, MRPL28, MRPL37, MRPL51, MRPL54, MRPS15, MT-CO2, MT1E, MT2A, MYH9, MYL12A, MYL12B, NBAS, NDUFA12, NDUFAB1, NDUFAF3, NDUFB10, NDUFB11, NDUFB3, NDUFB7, NDUFB9, NDUFS6, NDUFS7, NDUFS8, NHERF1, NHP2, NPDC1, NUCKS1, NUDT1, NUDT21, NUDT5, NUSAP1, NUTF2, OLA1, OSTF1, OTUB1, P4HB, PARK7, PARP1, PCBP1, PCBP2, PDAP1, PDCD5, PDE3B, PDIA6, PFN1, PGAM1, PHB2, PIM2, PIN1, PKM, POLR2E, POLR2G, POMP, PPIA, PPIB, PPP1CA, PPP1CC, PPP1R7, PPP2R1A, PPP4C, PRDX3, PSMB1, PSMB10, PSMB2, PSMB3, PSMB6, PSMB8, PSMB9, PSMC5, PSMD8, PSME1, PSME2, PSMG2, PTTG1, PYCARD, RAB1B, RAC2, RAD21, RALY, RAN, RANBP1, RBM3, RER1, RGL4, RGS1, RGS10, RHBDD2, RHOA, RNASEH2B, RPA3, RPLP0, RPS4Y1, RRM2, S100A2, S100A7, S100A8, S100A9, SAE1, SASH3, SDHC, SEC61B, SELENOH, SELL, SELPLG, SERPINB4, SH3BGRL3, SHISA5, SHMT2, SIVA1, SKA2, SLC25A3, SLC25A5, SMC2, SNRPA, SNRPC, SNRPD1, SNRPD3, SPCS1, SRI, SRP9, SSBP1, STAT1, STMN1, TAF15, TALDO1, TBC1D10C, TBCB, TESC, TK1, TMEM120A, TMEM14B, TMPO, TMSB10, TNFSF10, TOP2A, TPM3, TPM4, TPX2, TRAF3IP3, TRAPPC1, TSC22D3, TSPO, TUBB, TWF2, TXN2, TXNDC17, TXNIP, TYMS, UBE2C, UBE2L3, UBE2L6, UCP2, UQCR10, UQCRC1, UQCRFS1, URM1, VPS28, WAS, WDR1, WDR83OS, XRCC5, YWHAB, ZAP70, ZYX
Column: NIHMS1546021-supplement-SourceData_Fig1.xlsx-Fig_1d_b-Unnamed_8
Caption: of the genes that were upregulated in non-lymphocytes, including parenchymal cells, were directly targetable (**Source Data Fig. 1d**)

Genes (218): ADIRF, AHR, AMD1, ANKRD12, APOD, APOE, ARF6, ARID5B, ARL4C, ARL6IP1, ATF4, ATP1B1, ATP1B3, ATP5PO, BIRC3, BRD2, BTG1, BTG2, C11orf96, CCDC107, CCL4, CCL5, CCND2, CD44, CD63, CDC42SE2, CDKN1A, CEBPD, CFD, CHD1, CHD2, CLDND1, CLEC2D, CLK1, CNOT6L, CREM, CRIP1, CSRNP1, CTSW, CXCR4, CYCS, CYSTM1, CYTIP, DCD, DCN, DDX24, DDX3X, DDX5, DNAJA1, DNAJB6, DNAJB9, DONSON, DUSP2, DUSP5, EIF1, EIF4A1, EIF4A2, EIF5, ELL2, ERO1B, EZR, FAM177A1, FGFR1OP2, FKBP4, FNBP1, FOSL2, FTH1, FTL, FYN, G3BP2, GABARAPL1, GADD45A, GADD45B, GCLM, GEM, GNLY, GPAT3, GPBP1, GPR183, GTPBP1, GZMK, H3-3B, HBP1, HECA, HERPUD1, HES4, HEXIM1, HSPA5, ID2, ID3, IER2, IFRD1, IGFBP7, IL10RA, INSIG1, ISG15, JUNB, JUND, KLRB1, KMT2E, KRT1, LAPTM4A, LUZP1, MANF, MAP1LC3B, MCL1, MECP2, MIDEAS, MPZL3, MRPS6, MT-ND1, MT-ND2, MT-ND3, MT-ND4, MYLIP, NBEAL1, NCOR2, NFE2L2, NFKB1, NOP53, NR3C1, NR4A2, NR4A3, PDCD4, PDE4A, PER1, PHF1, PHLDA1, PHLDA2, PLAUR, PLIN2, PPP1CB, PRKX, PRMT9, PRNP, PRPF38B, PSMA2, PTP4A1, RAB8B, RBM39, REL, RGCC, RHOC, RHOH, RNF139, RORA, RPL13A, RPL17, RPL21, RPL23, RPL26, RPL27A, RPL31, RPL34, RPL35, RPL35A, RPL36, RPL36A, RPL37, RPL37A, RPL38, RPL39, RPL41, RPL7, RPLP2, RPS10, RPS11, RPS17, RPS20, RPS21, RPS27, RPS28, RPS29, RSRP1, RUNX3, SAMSN1, SAT1, SBDS, SCGB2A2, SDCBP, SELENOK, SERPINB9, SERTAD1, SLC2A3, SLC38A2, SLC3A2, SLC7A5, SOX4, SPINK2, SQSTM1, SRGN, SRSF7, STK4, TAGAP, TGIF1, TIPARP, TLE4, TM4SF1, TNF, TNFRSF1B, TOB2, TOMM7, TRAT1, TSPYL2, TUBB2A, TYROBP, UBB, UBC, VPS37B, XBP1, XCL1, XCL2, YPEL5, ZC3HAV1, ZFP36, ZFP36L1, ZNF331, ZNF90
Column: NIHMS1546021-supplement-SourceData_Fig1.xlsx-Fig_1d_b-Unnamed_9
Caption: of the genes that were upregulated in non-lymphocytes, including parenchymal cells, were directly targetable (**Source Data Fig. 1d**)

Genes (156): ABI3BP, ACTB, ACTG1, ARF5, ASS1, ATP6V0C, B2M, C3, CCL13, CCL19, CCL8, CCN5, CD151, CD248, CD59, CD74, CD82, CD99, CFAP69, CFB, CHMP1B, CHN1, CLU, CNN2, COL4A1, COL4A2, COL5A2, COL6A1, COL6A3, COL6A5, COL6A6, CREB5, CRIP2, CRTAP, CST3, CTHRC1, CTSA, CTSB, CTSC, CTSH, CTSK, CXCL1, CXCL9, CYP7B1, DAZAP2, DYNLT1, ETHE1, FABP5, FAM107A, FAM20A, FBN1, FGF7, FMOD, FTH1, FXYD5, GABARAP, GAPDH, GNB2, GNG5, GPX1, GPX3, GRINA, GRN, GYPC, HIF1A, HLA-C, HLA-DRB5, IFI27, IFI6, IFITM1, IFITM2, IFITM3, IGFBP4, IL15RA, ISLR, KRT16, KRT5, KRT6A, LAP3, LGALS7B, LMCD1, LY6D, LY6E, MEDAG, MFAP2, MGST1, MIF, MT-CO2, MT-ND4L, MT1E, MT1M, MT1X, MT2A, NPC2, P4HB, PCBP1, PCBP2, PDE4D, PDLIM4, PDPN, PFN1, PLA2G2A, PLAAT4, PLAU, PPDPF, PPIA, PPIB, PPP1CA, PSMB10, PSMB9, PTGES, PTX3, RAB13, RAB31, RABAC1, RAP1B, RARRES2, RASD1, RBMS1, RGCC, RHOA, RPLP0, RPS4Y1, S100A11, S100A7, S100A8, S100A9, SELENOM, SERF2, SERPINB4, SFRP2, SH3BGRL3, SOD3, SPARC, SRPX, SSR4, STAT1, STEAP1, STEAP4, TAGLN2, THBS1, THY1, TIMP1, TMEM176A, TMEM176B, TMEM45A, TMEM50A, TNC, TPM4, TWIST2, UBE2L6, VAMP5, WIPI1, YWHAB, ZFP36L1, ZYX
Column: NIHMS1546021-supplement-SourceData_Fig1.xlsx-Fig_1d_b-Unnamed_10
Caption: of the genes that were upregulated in non-lymphocytes, including parenchymal cells, were directly targetable (**Source Data Fig. 1d**)

Genes (148): ADIRF, AMD1, ARL4D, ARL6IP1, ATF3, ATF4, ATP5ME, ATP5PO, BIRC3, BRD2, BTG2, CCDC80, CCNL1, CEBPB, CFD, CFH, CIRBP, CITED2, CLK1, COMMD6, CPE, CRIP1, CSNK2B, CSRNP1, DCD, DDX3X, DDX5, DNAJA1, DNAJB1, DNAJB4, DONSON, DPT, EGR1, EIF4A1, EIF4A2, EIF4A3, EIF5, EMX2, FOSB, FUS, GADD45B, GAS6, GEM, GLA, GLUL, GSN, H2AZ1, HERPUD1, HES1, HEXIM1, HNRNPH1, HSP90AA1, HSP90AB1, HSPA1A, HSPA1B, HSPA8, ICAM1, ID2, ID3, ID4, IER2, IFRD1, IGFBP3, IGFBP5, IL11RA, INTS6, IRF1, IRF8, ITM2A, JUN, JUNB, KMT2E, KRT1, LTBP4, MAFB, MCL1, MT-ND2, MT-ND3, MT-ND4, MYC, MYLIP, NBEAL1, NBL1, NDUFA11, NDUFA13, NDUFB8, NDUFC2, NFKBIA, NHERF2, NOP53, OSR2, POSTN, PPP1R10, PPP1R15A, PSMA2, PTGER4, RGS16, RHOC, RND3, RPL13A, RPL17, RPL21, RPL23, RPL23A, RPL26, RPL27, RPL27A, RPL31, RPL34, RPL35, RPL35A, RPL36, RPL36A, RPL37, RPL37A, RPL38, RPL39, RPL41, RPL7, RPLP2, RPS10, RPS11, RPS17, RPS20, RPS27, RPS29, RSRP1, SAP18, SELENOP, SERTAD1, SLC2A3, SLC38A2, SOCS3, SOX4, SPARCL1, SPRY1, SRSF3, SSPN, STMN1, TGFBI, TM4SF1, TOMM7, TSC22D1, TUBA1A, TUBB4B, UBB, UBC, ZNF90
Column: NIHMS1546021-supplement-SourceData_Fig1.xlsx-Fig_1d_b-Unnamed_11
Caption: of the genes that were upregulated in non-lymphocytes, including parenchymal cells, were directly targetable (**Source Data Fig. 1d**)

Genes (177): ACTA2, ACTB, ACTG1, ADISSP, ANAPC11, ANXA2, ANXA5, AP2S1, ARF5, ARHGDIB, ARPC3, ASPN, ATP5F1D, ATP6V0C, BANF1, BAX, BRK1, BSG, CALD1, CALM1, CALU, CAPZB, CAV1, CAVIN1, CAVIN3, CCDC102B, CCN2, CD151, CD163L1, CD248, CD82, CD99, CDH13, CFL1, CHCHD10, CLIC1, COL12A1, COL3A1, COL4A1, COL4A2, COL5A2, COL6A1, COL6A3, COTL1, COXFA4L2, CRIP2, CRTAP, CST3, CSTB, CTSC, CYB5R3, CYFIP2, DAZAP2, DBNDD2, DNAJC15, DYNLRB1, EHD2, EMP3, FAM114A1, FHL2, FLYWCH2, FN1, FXYD5, GABARAP, GAPDH, GBP1, GGT5, GNG10, GPC3, GSTM1, HCFC1R1, HLA-A, HLA-B, HLA-C, HMGN4, HNMT, HOPX, HOXC10, HSPB6, IFI27, IFI27L2, IFITM1, IFITM3, IGFBP7, IL32, INPP4B, ITGA1, KRT6A, LASP1, LGALS1, LGALS3BP, LGALS7B, LMCD1, MGP, MPV17, MRPS34, MT-ATP8, MT-CO2, MT-ND4L, MT-ND6, MYDGF, MYH9, MYL12A, MYL12B, MYL6, MYL9, NGRN, NID1, NME2, NME4, NPTX2, P4HB, PCBP2, PDLIM1, PFN1, PLAC9, POLD4, PPDPF, PPIA, PPIB, PPP1CA, PPP1R14A, PPP6C, PRDX3, PRR13, PRSS23, PTMS, PTOV1, RABAC1, RAC2, RHOA, RPL28, RPLP0, RPS4Y1, RSU1, RTL8A, RTL8C, S100A11, S100A7, S100A8, S100A9, SEC13, SELENOH, SELENOW, SERF2, SERPINE1, SH3BGRL3, SORBS3, SPARC, STEAP4, SUSD2, TAGLN, TAGLN2, TES, TESC, TFPI, TGFB1I1, THY1, TLE5, TMEM119, TMSB10, TMSB4X, TNFRSF11B, TP53I11, TPM1, TPM4, TRAPPC1, TUBB, TYMP, VASP, VAT1, VCL, VIM, WDR83OS, YWHAB, YWHAH, ZYX
Column: NIHMS1546021-supplement-SourceData_Fig1.xlsx-Fig_1d_b-Unnamed_12
Caption: of the genes that were upregulated in non-lymphocytes, including parenchymal cells, were directly targetable (**Source Data Fig. 1d**)

Genes (75): ADIRF, ADRA2A, ATF4, ATP5PO, BTG2, C11orf96, CEBPB, CHD1, CLK1, CPE, CREM, CRISPLD2, CYCS, DDX5, DNAJA1, DNAJB9, EIF1, EIF4A1, EIF4A2, EIF4A3, EIF5, FAU, HEXIM1, IFRD1, IL6, JUNB, KRT1, MT-ND2, MT-ND4, MT1A, MT1X, NDUFB8, NOP53, PNRC1, PPP1R15A, RPL10A, RPL13A, RPL17, RPL21, RPL23, RPL23A, RPL26, RPL27, RPL27A, RPL3, RPL31, RPL34, RPL35, RPL35A, RPL36, RPL36A, RPL37A, RPL38, RPL39, RPL41, RPL7, RPLP2, RPS10, RPS11, RPS14, RPS17, RPS20, RPS27, RPS28, RPS29, SELENOK, SFPQ, SLC3A2, SRSF3, TSC22D1, UBB, UBC, UQCRB, YBX3, ZNF331
Column: NIHMS1546021-supplement-SourceData_Fig1.xlsx-Fig_1d_b-Unnamed_13
Caption: of the genes that were upregulated in non-lymphocytes, including parenchymal cells, were directly targetable (**Source Data Fig. 1d**)

Genes (180): ACTB, ANPEP, APOE, ARF5, ATP6V0C, B2M, C11orf96, C3, CCL11, CCL19, CCL2, CCL8, CCN5, CD248, CD59, CD68, CD74, CD99, CFB, CH25H, CLU, CNN2, COL12A1, COL4A1, COL4A2, COL5A2, COL5A3, COL6A3, COL6A5, COL6A6, CPB1, CRTAP, CST3, CTHRC1, CTSA, CTSB, CTSC, CTSH, CTSK, CTSL, CXCL1, CXCL12, CXCL2, CYP7B1, DAZAP2, DCLK1, DYNLT1, EML4, FABP5, FAM20A, FBN1, FGF7, FMOD, FTH1, GABARAP, GGT5, GLRX, GNB2, GNG5, GPX1, GPX3, GREM1, GRINA, GRN, GYPC, HIF1A, HILPDA, HLA-A, HLA-B, HLA-C, HLA-F, IFI27, IFI6, IFITM1, IFITM2, IFITM3, IFNGR2, IGFBP2, IGFBP4, IGFBP7, IL15RA, IL1R1, IL32, IL6, ISLR, KRT16, KRT17, KRT5, KRT6A, KRTDAP, LAMA2, LAMC1, LAP3, LGALS7B, LMCD1, LOXL2, LY6E, MEDAG, MEST, MFAP5, MGST1, MIF, MMP14, MT-CO2, MT-ND4L, MT1E, MT1M, MT1X, MT2A, MYL9, MYO1B, NAMPT, NID1, NNMT, NPC2, NT5E, P4HB, PCBP1, PCBP2, PDCD5, PDE4D, PDPN, PFN1, PLA2G2A, PLAU, PLPP1, PLSCR1, POMP, PPDPF, PPIA, PPIB, PRR13, PRSS23, PSMB10, PSMB8, PSMB9, PSME2, PTGES, PTX3, PXDN, RARRES2, RASD1, RGCC, RPL28, RPLP0, RPS4Y1, S100A11, S100A7, S100A8, S100A9, SEC61B, SERF2, SERPINE2, SH3BGRL3, SLC1A3, SPON2, SRPX, SSR3, SSR4, STAT1, STEAP1, STEAP2, STEAP4, TAGLN2, TGFBR2, THBS1, THY1, TIMP1, TMEM176A, TMEM176B, TMEM50A, TMSB10, TNC, TNFAIP6, TPM4, UBE2L6, VAMP5, WIPI1, YWHAB, ZYX
Column: NIHMS1546021-supplement-SourceData_Fig1.xlsx-Fig_1d_b-Unnamed_14
Caption: of the genes that were upregulated in non-lymphocytes, including parenchymal cells, were directly targetable (**Source Data Fig. 1d**)

Genes (151): ADIRF, AMD1, AQP1, ARL2, ARL4D, ARL6IP1, ARRDC3, ATF4, ATP5ME, ATP5PO, BGN, BRD2, BTG2, CCDC80, CCN2, CCNL1, CD9, CEBPB, CES1, CFD, CFH, CKB, CLEC2A, COCH, CPE, CRIP1, CSNK2B, CSRNP1, DCD, DKK3, DNAJA1, DNAJB1, DONSON, DPT, EIF4A1, EIF4A2, EMX2, ENHO, F10, F13A1, FOS, FOSB, FST, GADD45B, GEM, GREM2, GSN, HERPUD1, HES1, HEXIM1, HSP90AA1, HSP90AB1, HSPA1A, HSPA1B, HSPB1, ID1, ID2, ID3, ID4, IFRD1, IGFBP5, IL11RA, INTS6, IRF1, ITIH5, JUN, JUNB, LTBP4, MAFB, MAFF, MAMDC2, MFAP4, MT-ND2, MT-ND3, MT-ND4, MYLIP, MZT2B, NBEAL1, NBL1, NDUFA11, NDUFA13, NDUFB1, NDUFB8, NDUFC2, NOP53, NR4A1, NR4A2, NTRK2, OSR2, PDGFRL, PPP1R15A, PSMA2, PTMA, RBPJ, RGS16, RGS2, RHOC, RPL13A, RPL17, RPL21, RPL23, RPL23A, RPL26, RPL27, RPL27A, RPL31, RPL34, RPL35, RPL35A, RPL36, RPL36A, RPL37, RPL37A, RPL38, RPL41, RPL7, RPLP2, RPS10, RPS11, RPS17, RPS20, RPS27, RPS29, RPS4X, SELENOP, SERTAD1, SGCE, SLC2A3, SLC38A2, SLC3A2, SOCS3, SOX4, SPRY1, SSPN, STMN1, TAX1BP3, TIMP3, TLE4, TMBIM4, TOMM7, TPPP3, TSC22D1, TSC22D3, TUBA1A, TUBB4B, UBB, UBC, VAMP2, VKORC1, WIF1, ZFP36L2
Column: NIHMS1546021-supplement-SourceData_Fig1.xlsx-Fig_1d_b-Unnamed_15
Caption: of the genes that were upregulated in non-lymphocytes, including parenchymal cells, were directly targetable (**Source Data Fig. 1d**)

Genes (139): ACP5, ACTB, ACTG1, ANAPC11, AP2S1, AREG, ARF5, ARHGDIB, ARLN, ARPC3, ARRB2, ATP5F1D, ATP5MC2, ATP5MC3, ATP5PB, BANF1, C1QA, C1QB, C1QC, CALHM6, CAPG, CCL17, CD14, CD69, CD74, CFL1, CIB1, CNN2, CORO1A, CTSB, CTSC, CTSH, CXCL10, CXCL9, DAZAP2, DNAJB1, DSP, DUSP1, FCGR3A, FOS, FPR1, GABARAP, GAPDH, GBP1, GJB2, GNB2, GNG10, GNG5, GPX1, GRINA, GSTK1, GSTP1, HLA-A, HLA-C, HLA-DQA2, HMGN2, HSPA1B, HSPA6, IFI27, IFITM1, IFITM2, IFITM3, IL32, JUN, KIF2A, KRT16, KRT17, KRT5, KRT6A, KRTDAP, LAP3, LCP1, LGALS7B, LIMD2, LTB, MIF, MNDA, MS4A6A, MT-CO2, MT-ND4L, NUB1, OSTF1, P4HB, PCBP1, PCBP2, PFN1, PI3, POLD4, PPA1, PPDPF, PPIA, PPIB, PRR13, PSMB10, PSMB3, PSMB8, PSMB9, PSME1, PSME2, PYCARD, RAB31, RAC2, RASSF4, RGS1, RGS10, RHOA, S100A11, S100A2, S100A7, S100A8, S100A9, S100B, SBSN, SELENOH, SELENOW, SERF2, SERPINA1, SERPINB4, SH3BGRL3, SPI1, STAT1, SYNGR2, TAMALIN, THBS1, TMEM176A, TMEM176B, TMSB10, TPM3, TRAPPC1, TSC22D3, TXNIP, TYROBP, UBE2L6, UCP2, VAMP5, VAMP8, YWHAH, ZFP36, ZYX
Column: NIHMS1546021-supplement-SourceData_Fig1.xlsx-Fig_1d_b-Unnamed_16
Caption: of the genes that were upregulated in non-lymphocytes, including parenchymal cells, were directly targetable (**Source Data Fig. 1d**)

Genes (131): ADIRF, AMD1, APOD, ARID3A, ARL6IP1, ARRDC3, ATF4, ATP1B1, ATP2B1, ATP5PO, AVPI1, BTG1, C11orf96, CCL2, CCL20, CCL3L3, CCL4L2, CCND2, CD44, CD55, CD83, CEBPB, CFD, CKS2, CLN8, CPVL, CREM, CRIP1, CSNK2B, CXCL3, CXCL8, CYTIP, DCD, DDX3X, DDX5, DNAJA1, DNAJB9, DONSON, EIF4A1, EIF5, ETS2, ETV3, EZR, FCER1A, FNIP2, G0S2, GADD45A, GEM, GLA, GPAT3, GPBP1, GPR183, HERPUD1, HES1, HSPA5, ID2, IL1R2, IL23A, IL6, INSIG1, KDM6B, KPNA2, KRT1, KRT10, MAFG, MANF, MAP2K3, MAP4K4, MMP9, MT-ND2, MT-ND3, MT-ND4, NBEAL1, NDUFB8, NFE2L2, NFKB1, NR4A2, NRP2, OAZ2, PHACTR1, PLAUR, PMAIP1, PRDX1, PSMA2, PTTG1, REL, RGCC, RPL13A, RPL17, RPL21, RPL23, RPL26, RPL27, RPL27A, RPL31, RPL34, RPL35, RPL36, RPL36A, RPL37, RPL37A, RPL38, RPL39, RPL41, RPL7, RPLP2, RPS10, RPS11, RPS17, RPS20, RPS27, RPS29, SCGB2A2, SDCBP, SDS, SELENOK, SELENOP, SGK1, SLC3A2, SOX4, SPAG9, SQSTM1, SRGN, STX11, TIMP1, TM4SF1, TOB2, TUBB4B, TXNRD1, UBB, ZNF90
Column: NIHMS1546021-supplement-SourceData_Fig1.xlsx-Fig_1d_b-Unnamed_17
Caption: of the genes that were upregulated in non-lymphocytes, including parenchymal cells, were directly targetable (**Source Data Fig. 1d**)

Genes (129): AKR1B10, AQP3, ATP6V0C, B2M, C3, CA12, CALML3, CD52, CD74, CD79A, CD82, CLCA2, COL6A5, COTL1, CSTB, CTHRC1, CTSC, CYP7B1, DERL3, DSC2, DSC3, DSG1, DSG3, DSP, DUSP2, EEF1B2, EHF, EIF4G1, FABP5, FGFBP1, FHL2, FXYD5, GAPDH, GJB2, GJB3, GJB6, GNG5, GSTP1, H1-4, HIF1A, HILPDA, HLA-A, HLA-B, HLA-C, HLA-DRB5, HM13, HMGA1, IDH2, IFI27, IFI6, IFITM1, IGFBP3, IL32, JUP, KRT16, KRT17, KRT5, KRT6A, KRT6B, KRT6C, KRTDAP, LAD1, LGALS7B, LRRC59, LY6D, LYPD3, MEDAG, MIF, MPZL2, MRPS34, MT-ATP8, MT-CO1, MT-CO2, MT-CYB, MT-ND4L, MT-ND5, MT-ND6, MZB1, NFKBIZ, PDPN, PDZK1IP1, PERP, PFN1, PI3, PKM, PKP1, PKP3, PLP2, PPIA, PPP1CA, PSMB9, PTTG1, RHOV, RPLP0, RPS4Y1, S100A11, S100A16, S100A2, S100A7, S100A8, S100A9, SBSN, SDC1, SERPINB3, SERPINB4, SERPINB5, SFRP2, SH3BGRL3, SLC2A1, SPINK5, SPINT2, SPRR2A, STAT1, STEAP4, TACSTD2, TAGLN2, TMEM45A, TNC, TNFAIP3, TNS4, TP63, TPT1, TRIM29, TUBA4A, TXNDC17, UBE2C, UQCR10, VAMP8, ZYX
Column: NIHMS1546021-supplement-SourceData_Fig1.xlsx-Fig_1d_b-Unnamed_18
Caption: of the genes that were upregulated in non-lymphocytes, including parenchymal cells, were directly targetable (**Source Data Fig. 1d**)

Genes (58): ADIRF, ARID5B, ASPN, ATP5PO, CALM2, CCNI, CFD, CIRBP, COMMD6, EID1, EIF4A1, EIF4A2, FTL, HTRA1, IGFBP5, LTBP4, MFAP4, NBEAL1, OGN, PFDN5, RHOC, RPL13A, RPL21, RPL23, RPL26, RPL27A, RPL31, RPL34, RPL35A, RPL36, RPL36A, RPL37A, RPL38, RPL39, RPL41, RPL7, RPS10, RPS11, RPS17, RPS20, RPS27, RPS28, RPS29, S100A4, S100A6, SELENOP, SPARCL1, SSPN, TCF4, TIMP2, TNN, TPM2, TSC22D1, TUBA1A, UBB, VAMP2, VKORC1, ZBTB20
Column: NIHMS1546021-supplement-SourceData_Fig1.xlsx-Fig_1d_b-Unnamed_19
Caption: of the genes that were upregulated in non-lymphocytes, including parenchymal cells, were directly targetable (**Source Data Fig. 1d**)

Genes (212): ACTB, ADIPOR1, AKR1B10, AQP3, ARF5, ASS1, ATP6V0C, B2M, BHLHE40, C12orf75, CA12, CA2, CALML3, CARHSP1, CCL20, CD24, CD74, CD82, CD99, CDC42EP1, CDCP1, CDH3, CFL1, CKAP4, CLCA2, CLIC1, CNN2, COMTD1, CRABP2, CST3, CSTB, CTSB, CTSC, CTSD, CXCL1, DDIT4, DNAJB1, DSC2, DSC3, DSP, EIF4EBP1, ETHE1, FABP5, FGFBP1, FSCN1, GABARAP, GJB2, GJB3, GNA15, GNB2, GNG5, GOT2, GPX2, GRN, GSTM1, GSTP1, H2AX, HCAR2, HCAR3, HILPDA, HLA-A, HLA-B, HLA-C, HMGA1, HMGN2, HNRNPF, HSPA1B, ID1, IFI16, IFI27, IFI6, IFITM1, IFITM3, IFNGR2, IGFL1, IL1RN, IL33, IVL, JPT1, JUN, JUP, KDELR1, KLF6, KLK10, KRT16, KRT5, KRT6A, KRT6B, KYNU, LAD1, LCN2, LDHB, LGALS7B, LTBR, LTF, LY6D, MIF, MRPL37, MT-ATP8, MT-CO2, MT-ND4L, MT-ND5, MT-ND6, MT1E, MT1G, MT2A, MYH9, MYO1B, NCOA7, NDRG1, NES, NFKBIA, NFKBIZ, NME2, NRG1, NUTF2, OTUB1, P4HB, PABPC1, PCBP1, PCBP2, PDLIM1, PDZK1IP1, PFN1, PGAM1, PGD, PHB2, PI3, PKM, PLAU, PLP2, PML, PPIA, PPIB, PPIF, PPP1CA, PRSS22, PRSS3, PSMB9, PYCARD, R3HDM4, RAB38, RAN, RBP1, RHOA, RPLP0, RPS4Y1, RRM2, S100A10, S100A11, S100A14, S100A16, S100A2, S100A7, S100A7A, S100A8, S100A9, SBSN, SDC1, SELENOW, SERPINB13, SERPINB3, SERPINB4, SFN, SH3BGRL3, SHISA5, SLC25A39, SLC25A5, SLPI, SNRPA, SNRPD3, SOD2, SOX15, SPINK5, SPRR1B, SPRR2A, SPRR2D, SPRR2E, SULT2B1, SYNGR2, TAGLN2, TINCR, TKT, TMEM45A, TMSB10, TNC, TNF, TNFAIP2, TNFAIP3, TNFAIP8, TNFRSF12A, TNS4, TOMM22, TP63, TPM3, TPM4, TRIM29, TSPO, TUBA4A, TUBB, TXNDC17, TYMP, TYMS, UBE2L6, UQCRC1, YWHAB, YWHAQ, YWHAZ, ZC3H12A, ZFP36, ZFP36L1, ZYX
Column: NIHMS1546021-supplement-SourceData_Fig1.xlsx-Fig_1d_b-Unnamed_20
Caption: of the genes that were upregulated in non-lymphocytes, including parenchymal cells, were directly targetable (**Source Data Fig. 1d**)

Genes (137): ACTA2, ADIRF, APOD, APOE, AQP5, ARL6IP1, ATF4, ATP5ME, ATP5PO, C11orf96, CALM2, CCN2, CD63, CEBPB, CFD, CIRBP, CLU, COX7A1, COX7C, CPE, CREM, CRYAB, CSNK2B, DCD, DCN, DNAJA1, DONSON, ECH1, EIF3E, EIF4A1, EIF4A2, ETFB, FBXO32, GADD45G, HERPUD1, HES1, HEXIM1, HNRNPA1L2, ID2, ID4, IFRD1, IGFBP5, IGFBP7, KRT1, KRT10, KRT18, KRT19, KRT31, KRT7, KRT8, LGALS1, LGALS3, LGALS7, LMO4, MGP, MGST1, MGST3, MICOS10, MT-ND1, MT-ND2, MT-ND3, MT-ND4, MUCL1, MYH11, MYL9, MZT2B, NACA2, NBEAL1, NDRG2, NDUFA1, NDUFA11, NDUFA13, NDUFB1, NDUFB8, NDUFC2, NFIB, NOP53, NUPR1, PFDN5, PIP, PPP1R1B, PSMA1, PSMA2, RGS16, RHOC, RPL13A, RPL17, RPL21, RPL23, RPL23A, RPL26, RPL27, RPL27A, RPL3, RPL31, RPL34, RPL35, RPL35A, RPL36, RPL36A, RPL37, RPL37A, RPL38, RPL39, RPL41, RPL7, RPL9, RPLP2, RPS10, RPS11, RPS17, RPS18, RPS20, RPS27, RPS28, RPS29, RPS4X, S100A4, SCGB1D2, SCGB2A2, SEC62, SELENOM, SELENOP, SKP1, SPARCL1, TAGLN, TIMP3, TLE4, TOMM7, TPM2, TSC22D1, TUBA1A, TXNIP, UBB, UQCRB, VAMP2, ZNF90
Column: NIHMS1546021-supplement-SourceData_Fig1.xlsx-Fig_1d_b-Unnamed_21
Caption: of the genes that were upregulated in non-lymphocytes, including parenchymal cells, were directly targetable (**Source Data Fig. 1d**)

Genes (132): ACTA2, ACTB, ANXA1, ANXA2, APRT, AREG, ARF5, ARHGDIB, ARL6IP5, ARPC3, ARPC5, ATP5F1D, ATP6V1G1, B2M, BBLN, BGN, BRK1, BSG, C1S, CALD1, CALM1, CAP1, CAV1, CAVIN3, CCN2, CD151, CD52, CD59, CD99, CFL1, CIB1, COL4A2, COXFA4, COXFA4L2, CRIP2, CST3, CTSB, CXCL14, CYB5R3, CYBA, DAD1, DUSP1, DYNLRB1, ECRG4, EGFL6, EHD2, FABP5, FN1, FRZB, GADD45GIP1, GAPDH, GPX1, GPX3, GSN, GSTP1, HCFC1R1, HSPB6, ID1, IFI27, IGFBP6, IGFBP7, IL32, ILK, KLF6, KRT14, KRT16, KRT17, KRT5, KRT6A, LGALS1, LGALS7B, LMCD1, LY6D, LY6E, MAP3K7CL, MFGE8, MGP, MYL12A, MYL12B, MYL6, MYL9, NDUFS8, NHERF2, NNMT, P4HB, PDLIM1, PDLIM7, PERP, PFN1, PHPT1, PLAC9, PLP2, PPDPF, PPIA, PPIB, PPP1CA, PPP1R14A, RABAC1, RAC1, RHOA, S100A10, S100A11, S100A2, S100A4, S100A7, S100A8, S100A9, SERF2, SERPINF1, SFN, SH3BGRL3, SOD3, SPARC, SSR4, SSTR2, SUSD2, TAGLN, TGFB1I1, TIMP1, TMSB10, TMSB4X, TPM1, TPM3, TPPP3, TSPO, TXNIP, VAMP5, WDR1, WFDC1, YWHAB, YWHAH, ZYX
Column: NIHMS1546021-supplement-SourceData_Fig1.xlsx-Fig_1d_b-Unnamed_22
Caption: of the genes that were upregulated in non-lymphocytes, including parenchymal cells, were directly targetable (**Source Data Fig. 1d**)

Genes (118): ADRA2A, ANKRD12, ARID5A, ARMCX1, ATP1B2, ATP1B3, BCL3, BTG2, C11orf96, CCNH, CD55, CDK2AP2, CDKN1A, CEBPZ, CHD1, COX7A1, CPE, CRISPLD2, CSRNP1, CYCS, DDX5, DNAJB9, EEF1G, EIF4A1, EIF4A3, EIF5, EOLA2, ERF, ESYT2, FOSL1, FOSL2, GEM, GLA, GNL3, HLA-E, HNRNPA2B1, HNRNPU, HSPD1, HSPE1, IFRD1, IRF1, KDM6B, KIAA0040, KLF11, KLHL21, MAFF, MAT2A, MIDN, MT-ATP6, MT-ATP8, MT-CO3, MT-ND1, MT-ND3, MT-ND4, MT-ND4L, MT-ND5, MT-ND6, MT1A, MT1M, MT1X, NBEAL1, NFE2L2, NFKB1, NME2, NR4A1, NR4A2, NR4A3, NTRK2, PER1, PIP4P1, PLAUR, PLEKHA4, PLEKHO1, PLPP3, PNP, PPP1R15A, PPP1R18, PPP2CA, PRMT9, PRPH, PTP4A1, RANBP2, RASL11A, REL, RELT, RPL17, RPL21, RPL26, RPL34, RPL35A, RPL36, RPL36A, RPL37, RPL37A, RPL38, RPL39, RPL41, RPS10, RPS21, RPS26, RPS27, RPS28, RPS29, SFPQ, SLC3A2, SQSTM1, SRSF2, THAP2, TSPYL2, UAP1, UQCRHL, USP36, USP37, VPS37B, YBX3, ZNF10, ZNF141, ZNF331
Column: NIHMS1546021-supplement-SourceData_Fig1.xlsx-Fig_1d_b-Unnamed_23
Caption: of the genes that were upregulated in non-lymphocytes, including parenchymal cells, were directly targetable (**Source Data Fig. 1d**)

Genes (130): ACTN1, ADH1B, ANXA1, APOD, ASS1, ATP6V0C, B2M, BCL3, BST2, C12orf75, C1R, C1S, CCL20, CCND1, CNN2, COL17A1, CPB1, CTHRC1, DAZAP2, DSC3, EIF2AK2, FBLN2, FGF7, FGFBP1, FHL2, FOSL1, GABARAP, GBP1, GBP2, GDF15, GJB2, GNPTG, GPX1, GRINA, H1-4, HCFC1R1, HLA-A, HLA-B, HLA-C, HLA-DRB5, HTRA1, IFI27, IFI6, IFIT3, IFITM1, IFITM3, IGFBP3, IGFBP6, IL20, IRF1, ITGA6, JUP, KRT16, KRT6A, LAD1, LAMB3, LGALS7B, LIMA1, LTF, LY6E, MEDAG, MFAP5, MPZ, MT-ATP8, MT-ND4L, MT-ND6, MT1E, MT2A, MXRA8, MYOF, NFKBIZ, NGFR, NGRN, NIBAN1, NRN1, NRXN1, P4HB, PALLD, PCBD1, PCBP1, PCBP2, PDLIM1, PDZK1IP1, PFN1, PGLS, PLSCR1, PPIA, PPIB, PSMB8, PSMB9, PSME1, PSME2, PTGES, PYCARD, RPL39, RPS4Y1, RPS8, S100A11, S100A16, S100A7, S100A8, S100A9, SCPEP1, SDC1, SEMA3B, SERPINB4, SERPING1, SHISA5, SLC2A1, STAT1, SYNGR2, TAGLN2, TAP1, THBS1, THBS2, TMEM176A, TMEM176B, TNFAIP3, TNFAIP8, TNFSF10, TNS4, TP63, TPM4, TPT1, TRIM29, TYMP, UBE2L6, WARS1, ZC3H12A, ZYX
Column: NIHMS1546021-supplement-SourceData_Fig1.xlsx-Fig_1d_b-Unnamed_24
Caption: of the genes that were upregulated in non-lymphocytes, including parenchymal cells, were directly targetable (**Source Data Fig. 1d**)

Genes (93): AOPEP, APOE, ARL2, ARL6IP1, ATF4, ATP5ME, ATP5PO, BCAN, BRI3, C11orf96, CAPN3, CD59, CIRBP, CNPY2, CRABP1, CSNK2B, CYB561A3, DCT, DSTYK, EIF4A1, EIF4A2, ETFB, GCNT2, GPM6B, GPNMB, HES4, HMG20B, HSPB1, ID4, INTS6, IRS2, KRT1, KRT10, MAGED2, MCOLN3, MFSD12, MITF, MLANA, MT-ND2, MT-ND3, MT-ND4, NAP1L1, NBEAL1, NDUFA11, NDUFA13, NDUFB1, NDUFB8, NDUFC2, NSG1, PCSK2, PLP1, PRELP, PSMA2, RAB5C, RHOC, RPL13A, RPL17, RPL21, RPL23, RPL23A, RPL26, RPL27A, RPL31, RPL34, RPL36A, RPL37A, RPL38, RPL39, RPL41, RPL7, RPLP2, RPS10, RPS11, RPS17, RPS20, RPS27, RPS29, RSRP1, SERPINE2, SKP1, SLC1A4, STMN1, TAX1BP3, TMBIM4, TMEM258, TMEM47, TOMM7, TPPP3, TRPM1, TSC22D1, UBB, UQCRB, VAMP2
Column: NIHMS1546021-supplement-SourceData_Fig1.xlsx-Fig_1d_b-Unnamed_25
Caption: of the genes that were upregulated in non-lymphocytes, including parenchymal cells, were directly targetable (**Source Data Fig. 1d**)

Genes (330): ABLIM1, ACTB, ACTG1, ADAM19, ADD3, AHNAK, AKAP9, ALDOA, ALOX5AP, ANXA2, AP2S1, ARGLU1, ARHGDIB, ARID5A, ARL6IP5, ARPC1B, ARPC2, ARPC3, ARPC5L, ATF7IP, ATM, ATP5MC3, ATP6V0B, ATP6V0E1, ATRX, B2M, BACC1, BATF, BCL3, BHLHE40, BIN2, BIRC3, BNIP3L, BRK1, C12orf57, CALR, CAMK4, CAPG, CCDC69, CCL17, CCL22, CD2, CD38, CD3D, CD46, CD63, CD69, CD7, CD74, CD82, CD99, CDK2AP2, CDKN1A, CDKN1B, CFL1, CHCHD2, CIB1, CISH, CKLF, CKS2, CLIC1, CLNS1A, CMTM6, CORO1B, COTL1, COX5A, COX8A, CREM, CSF2, CSTB, CTSB, CTSL, CXCR4, CYBA, DBI, DDIT4, DDX17, DENND6B, DNPH1, DYNLL1, EEF1G, EIF4B, EIF5A, ENO1, EPB41, EPC1, EPSTI1, FABP5, FBLN7, FCMR, FKBP1A, FKBP2, FLT3LG, FNBP4, FTH1, FUS, FYB1, GAPDH, GBP1, GBP2, GBP4, GBP5, GCC2, GIMAP7, GLG1, GLIPR1, GNA15, GNB2, GNG5, GOLGA4, GPI, GPR35, GPX1, GPX4, GSTP1, GUK1, GZMA, H1-3, H2AX, H2AZ1, H2AZ2, H4C3, HAPLN3, HIF1A, HLA-A, HLA-DPA1, HLA-DPB1, HLA-DQA1, HLA-DRA, HLA-DRB1, HMGB2, HMGN2, HSP90AA1, IDH2, IGFBP4, IL2RA, IL2RB, IL2RG, IL32, IL4R, IL7R, IRF1, ITGA6, ITGB1, JAK1, JPT1, JUN, JUNB, KCNA3, KLF3, KLRB1, LBH, LDHA, LDLRAP1, LEF1, LGALS1, LGALS3, LPAR6, LSP1, LTA, LTB, LUC7L3, LY6E, MAL, MAPKAPK3, MIF, MKI67, MRPS6, MT-ATP8, MT2A, MTHFD2, MYC, MYL12B, MYL6, NBEAL1, NBPF15, NBPF19, NDFIP2, NDUFA6, NDUFV2, NFKB2, NFKBIA, NIN, NINJ1, NKTR, NLRP1, NOSIP, NSMCE1, OCIAD2, OGT, OSBPL8, OSTF1, PARK7, PFN1, PGAM1, PGK1, PHF3, PHPT1, PIM1, PKM, PLAAT4, PLIN2, PLP2, PNRC1, POLR2E, POMP, PPIA, PPP1CA, PPP2R5C, PRDX1, PRELID1, PSIP1, PSMA5, PSMA7, PSMB1, PSMB10, PSMB3, PSMB8, PSMB9, PSME1, PSME2, PTGER2, PTPRC, PTTG1, PYCARD, RAB11A, RAB5IF, RAC1, RAC2, RAN, RANBP1, RAP1B, RBL2, RBPJ, REEP5, RELB, RESF1, RGS10, RGS16, RHOA, RHOF, RHOG, RIPOR2, RNASET2, RNF213, ROMO1, RPA3, RPL30, RPL34, RPS26, RPS27, RPS3A, RSRP1, S100A10, S100A11, S100A6, SAT1, SCML4, SEC11C, SEC61G, SELENOH, SH2D2A, SIT1, SLC16A3, SLC25A5, SLFN5, SMCHD1, SNRPB, SNRPG, SNX10, SOCS1, SOCS3, SORL1, SPINT2, SRGN, STAT1, STING1, STK38, STMN1, SUB1, SUN2, SYNGR2, TAGLN2, TAP1, TAPBP, TC2N, TCF7, THOC3, TLE5, TLK1, TMEM106C, TMEM123, TMEM50A, TMSB10, TMSB4X, TNF, TNFAIP3, TNFRSF14, TNFRSF18, TNFRSF1B, TNFRSF4, TNIP1, TOP2A, TPI1, TPM4, TPP2, TRAF3IP3, TTC14, TTC3, TUBA1B, TUBA1C, TUBB, TUBB4B, TUT4, TXN, TXNDC17, TXNIP, TYMP, TYMS, UBB, UBE2L6, UNC119, UPP1, VCL, VDAC1, VIM, VMP1, YWHAH, YWHAQ, ZRANB2
Column: NIHMS1546021-supplement-SupTab_1_and_2.xlsx-Supplementary_Table_2-Supplementary_Table_2
Caption: which were in part driven by the upregulation IL2RG, JAK3 and STAT1 (Fig. 1e,f; **Supplementary Table 1**)

Paper: PMC7105105 (part 3 of 4)
